Paper: PMC3532188
Source: Rummagene, which extracts columns of genes from supplementary tables. Genes are given as human symbols even where the study used another organism, and not in the table's order.

Column: 1471-2164-13-225-S5.xlsx-IC_Xl-PSID-Additional_file_5_TBLASTN_results_of_IC_Xl-PSID_affirmative_pairwise_alignments
Caption: linked by affirmative pairwise alignments to sequences for 74 Xl-PSIDs (IC/Xl-PSIDs, see Additional file **5**)  Additional file 5TBLASTN results of IC/Xl-PSID affirmative pairwise alignments  Click here for file
Genes (73): ABCC4 ABCC9 ANXA7 ASIC2 CACNA1S CACNA2D3 CACNB3 CFTR CHRNA1 CHRNA2 CHRNB1 CHRND CHRNE CHRNG CLCC1 CLCN3 CLCN5 CLCNKA CLIC1 CLIC4 CUL5 CYBB FXYD3 GRIA3 GRID1 GRIK2 GRIK5 GRIN1 GRINA HTR3A ITPR1 KCNA1 KCNA2 KCNA3 KCNA4 KCNAB1 KCNAB2 KCNB1 KCNB2 KCNC2 KCND2 KCNE1 KCNE3 KCNJ16 KCNJ5 KCNK1 KCNK6 KCNMA1 KCNQ1 KCTD14 KCTD5 MCOLN1 MCOLN2 NOX1 NUDT9 P2RX4 P2RX7 RYR3 SCN1A SCN2B SCNN1A SCNN1B SCNN1G SLC25A12 SLC9A1 TOMM40 TPTE TRPA1 TRPC1 TRPV5 TTYH3 VDAC1 VDAC2

Column: 1471-2164-13-225-S2.xlsx-gene_symbols-Additional_file_2-_Inner_ear_tissue_IET_deafness_DF_ion_channel_IC_ion_transport_IT_HGNCs_and_transcription_factor_pTF_gene_symbols
Caption: 3 shows the overlap between the five inner ear gene categories (see Additional file **2**)  Additional file 2Inner ear tissue (IET), deafness (DF), ion channel (IC), ion transport (IT) HGNCs and transcription factor (pTF) gene symbols  Click here for file
Genes (677): ACAN ACTB ACTG1 ACTR10 ACTR3 ACVR1 ACVR2A ACVR2B AKT1 ALDH7A1 ANKH ANKRD13A ANOS1 ANXA1 ANXA2 ANXA3 ANXA4 ANXA6 APAF1 APOD APP AQP1 AQP2 AQP3 AQP4 AQP5 AQP6 ARL6IP1 ASCL1 ASCL2 ASIC3 ATOH1 ATP1A1 ATP1A2 ATP1A3 ATP1B1 ATP1B2 ATP1B3 ATP2A3 ATP2B2 ATP2B4 ATP5F1B ATP5MC2 ATP5PD ATP6V0C ATP6V1F AVPR1A AVPR1B AVPR2 BAX BCAM BDNF BHLHE40 BIRC2 BMI1 BMP2 BMP3 BMP4 BMP5 BMP6 BMP7 BMP8B BMPR1A BMPR1B BMPR2 CA2 CA3 CACNA1C CACNA1E CACNA2D1 CACNG6 CALB1 CALB2 CALM2 CAPRIN2 CASQ1 CASQ2 CCDC50 CCN2 CCNG1 CCNH CCNI CCPG1 CD164 CD9 CDH1 CDH12 CDH13 CDH2 CDH23 CDH3 CDKN1A CDKN1B CEACAM16 CELSR3 CFL1 CHRNA2 CHRNA3 CHRNA4 CHRNA9 CHRNB2 CHRNB3 CLCN3 CLDN14 CLDN9 CLK1 CLU CNDP2 CNMD CNTF COCH COL11A1 COL11A2 COL1A1 COL1A2 COL2A1 COL3A1 COL4A1 COL4A2 COL4A3 COL4A4 COL4A5 COL5A1 COL6A1 COL9A3 CRABP1 CRABP2 CRMP1 CRYM CUL3 DAD1 DAG1 DCN DENND2B DIAPH1 DLK1 DLX2 DLX3 DLX4 DLX5 DLX6 DMD DRD1 DRP2 DVL1 DVL2 DVL3 DYNLL1 ECI2 EDN1 EDN3 EDNRA EDNRB EEF1A1 EFNA1 EFNA2 EFNA4 EFNA5 EGF EGFR EGR1 EGR3 EIF4G2 EMILIN1 EMP1 EMX1 EMX2 ENO2 EPC1 EPHA6 EPHA7 EPYC ERBB2 ERBB3 ERBB4 ESPN ESRRB EYA1 EYA4 EZR FAM107A FBXW7 FGF1 FGF2 FGF5 FGF7 FGF8 FGFR1 FGFR2 FGFR3 FGFR4 FIBP FN1 FOS FOXF1 FOXF2 FOXI1 FRZB FST FSTL1 FXYD2 FXYD5 FXYD6 FZD1 FZD2 FZD4 FZD5 FZD6 FZD7 FZD9 GABRD GAD1 GAP43 GATA3 GDF10 GDNF GEM GFAP GIPC3 GJA1 GJA3 GJA4 GJA5 GJA8 GJB2 GJB3 GJB5 GJB6 GLI1 GLI2 GLI3 GNAI2 GNAI3 GNAL GNAS GNB2 GNB3 GNB5 GNG10 GNG11 GNG4 GNG5 GNG8 GPC6 GPM6B GPX4 GRHL2 GRIA1 GRIA3 GRIA4 GSC2 GSDME GSN GSTA4 GSTM4 GSTP1 H3-3A HBB HES1 HGF HLX HMGB1 HMGCS2 HMGN1 HMGN2 HNRNPA1 HOXA1 HSP90AB1 HSPA1A HSPB1 HSPG2 HTR2C HTR4 ICAM1 ID1 ID3 IGF1 IGF1R IGF2 IGF2R IGFBP1 IGFBP2 IGFBP3 IGFBP4 IGFBP5 IGFBP6 IGFBP7 IHH IL13RA1 IL1R1 ILDR1 ING1 INSR IPO5 IQCK IQGAP2 ISL1 ITGAX ITM2A ITPR3 JAG1 JAG2 JUN JUP KCNA1 KCNE1 KCNJ2 KCNJ4 KCNK1 KCNMA1 KCNQ1 KCNQ4 KIT KTN1 LAMA1 LAMA2 LAMA3 LAMA4 LAMA5 LAMB1 LAMB2 LAMB3 LAMC1 LAMC2 LAMC3 LAPTM4A LCN1 LFNG LHFPL5 LHX2 LOXHD1 LPAR6 LRIG1 LRRN1 LTBP1 LUM LYZ MAP2K1 MAPK3 MAPK4 MAPK6 MARCKSL1 MARVELD2 MBP MCAM MEF2A MEF2C MEGF6 MEGF8 MEGF9 MEOX2 MET MFNG MGP MGST1 MIF MITF MKNK1 MMP1 MMP10 MMP11 MMP12 MMP13 MMP14 MMP15 MMP16 MMP17 MMP19 MMP23B MMP3 MMP7 MMP8 MMP9 MPC2 MPZ MSN MSX1 MSX2 MTDH MTPN MYH14 MYH9 MYO15A MYO1A MYO1B MYO1C MYO1F MYO3A MYO5A MYO6 MYO7A NACC2 NCAM2 NDP NEFH NEFL NEFM NET1 NEUROD1 NEUROD2 NEUROG1 NF2 NFE2L2 NFKB1 NFKBIA NGF NGFR NME1 NME2 NNAT NOTCH1 NOTCH2 NOTCH3 NPM1 NPR1 NPR2 NPTXR NPY NPY5R NR1H2 NR1H3 NR2F1 NR2F2 NR3C1 NREP NRG1 NRP2 NRXN2 NTF3 NTRK1 NTRK2 NTRK3 NTSR2 OC90 OCM OGG1 OR7D4 OTOA OTOF OTOR OTOS OTX1 OTX2 P2RX2 P2RY2 PABPC1 PAX1 PAX2 PAX3 PAX4 PAX5 PAX6 PAX7 PAX8 PAX9 PCDH15 PDE6G PDGFA PDGFB PDGFRA PDIA4 PDZD7 PFN2 PJA2 PJVK PLA2G4E PLA2G5 PLP1 PLS3 PMP22 POU3F2 POU3F3 POU3F4 POU4F1 POU4F2 POU4F3 PPP2CA PPP3CA PRKAR1A PRP4K PRPH PRRX2 PRSS23 PRXL2A PSEN1 PSEN2 PSMC3 PTCH1 PTCH2 PTGDS PTGER3 PTGES2 PTGES3 PTHLH PTN PTPRQ PTTG1IP PVALB PXN RAB11A RAB12 RAB3D RALGDS RARA RARB RBBP7 RBP1 RDX RELN RET RFNG RGPD5 ROCK1 RORA RORB RPS3A RPS4X RPSA RRAGA RXRA RXRB RXRG S100A1 S100A10 S100A13 S100A8 SALL1 SAMTOR SAT1 SCG5 SCN1B SCNN1A SDC1 SDC2 SDC4 SDCBP SEPTIN7 SERPINB6 SFRP1 SFRP2 SFRP4 SFRP5 SHH SIX1 SIX3 SIX5 SKP1 SLC1A3 SLC20A1 SLC22A5 SLC25A20 SLC25A24 SLC26A4 SLC26A5 SLC35H1 SLC38A3 SLC5A3 SLC5A7 SLC6A4 SLC9A1 SMAD1 SMAD2 SMAD3 SMAD4 SMAD5 SMAD6 SMO SNAI1 SNAP23 SNAP25 SNAP29 SOD1 SOX1 SOX10 SOX11 SOX12 SOX13 SOX14 SOX15 SOX2 SOX21 SOX3 SOX4 SOX5 SOX8 SOX9 SPARC SPP1 SPTAN1 SPTBN1 ST7L STAT3 STK3 STMN1 STRC STX1A STX3 STX4 STX6 SYN1 SYN3 SYP TACR2 TBX1 TBX2 TBX5 TBX6 TCOF1 TECTA TECTB TGFA TGFB1 TGFB2 TGFB3 TGFBR1 THBS2 THRA THRB TIMM8A TIMP1 TIMP2 TIMP3 TJP2 TLN1 TLX1 TMC1 TMEM254 TMIE TMPRSS3 TNC TNR TNXB TPT1 TRIOBP TRO TUB TUBA1A TUBB TULP1 TULP2 TWF1 TWIST1 TXN TYRP1 UBE2D2 UBE2D3 UBR3 USH1C USH2A VAMP1 VAMP2 VAMP7 VAMP8 VCL VDAC2 VIM VMO1 VPS35 WFS1 WHRN WNT1 WNT10A WNT10B WNT11 WNT2 WNT2B WNT4 WNT5A WNT5B WNT7A WNT7B WNT8B WNT9A WNT9B YWHAB YWHAZ ZNF433

Column: 1471-2164-13-225-S2.xlsx-gene_symbols-Unnamed_1
Genes (221): ACTA1 ACTB ACTG1 AK2 ALDH7A1 ALG11 ALG12 ANKH ANOS1 ASPA ATOH1 ATP2B2 ATP6V1B1 ATRX BRAF BSND CACNA1D CATSPER2 CCDC50 CD151 CDAN1 CDH23 CDKN2D CEMIP CEMIP2 CHD7 CHM CHSY1 CISD2 CKMT1A CKMT1B CLCNKA CLCNKB CLDN14 CLRN1 CNGA1 COCH COL11A2 COL1A1 COL2A1 COL4A3 COL4A4 COL4A5 CRYM DIABLO DIAPH1 DIAPH2 DICER1 DNAH11 DNMT1 DPH3 DSPP DYNC2H1 EDN3 EDNRB ENPP1 ERCC3 ESPN ESRRB EYA1 EYA4 F2 FGF3 FGFR3 FOXC1 FOXI1 GALE GATA3 GBA1 GDF5 GFI1 GIPC3 GJA1 GJA3 GJB2 GJB3 GJB6 GPSM2 GRHL2 GRXCR1 GSDME GTPBP3 HDAC3 HGF HOXA1 HSD17B4 IGF1 ILDR1 ITM2B JAG1 KCNE1 KCNJ10 KCNQ1 KCNQ4 KIT KNCN LHFPL4 LHFPL5 LHX3 LOXHD1 LRP2 LRTOMT MARVELD2 MCOLN2 MCOLN3 MITF MPZ MRPS12 MSRB3 MTTP MYH14 MYH9 MYO15A MYO1A MYO3A MYO6 MYO7A NDP NDUFB9 NDUFV3 NLRP3 NOG OMP OPA1 OTOA OTOF OTOG OTOP1 OTOR OTOS PAFAH1B1 PAX3 PCDH15 PDSS1 PDZD7 PEX7 PHEX PHYH PJVK PLOD3 PMP22 POLG POLR3A POU3F4 POU4F3 PRKAR1A PRPS1 PRRX1 PTPRQ RAB8B RDX RECQL4 RFXAP RHD RPGR RPS19 RUNX2 S1PR2 SALL4 SCARB2 SDHD SEL1L SERGEF SERPINB6 SHOX SIX1 SLC12A2 SLC12A7 SLC17A8 SLC19A2 SLC26A4 SLC26A5 SLC45A2 SLC4A1 SLC4A11 SMAD4 SMPX SMS SNAI2 SOX10 SOX2 SPRY2 SPTBN4 STRC SUCLA2 TBL1X TBL1Y TBX1 TCOF1 TECTA TFB1M TFB2M THRA THRB TIMM10 TIMM10B TIMM13 TIMM8A TIMM8B TIMM9 TJP2 TMC1 TMC2 TMIE TMPRSS3 TNFRSF11B TPRN TRIOBP TRMU TUB TUBA3C TULP1 TYR UBASH3A USH1C USH1G USH2A VDR WFS1 WHRN ZFAND5

Column: 1471-2164-13-225-S2.xlsx-gene_symbols-Unnamed_2
Genes (304): ABCC4 ABCC9 ANXA7 ASIC1 ASIC2 ASIC3 ASIC4 ASIC5 BSND BTBD10 CACNA1A CACNA1B CACNA1C CACNA1D CACNA1E CACNA1F CACNA1G CACNA1H CACNA1I CACNA1S CACNA2D1 CACNA2D3 CACNB1 CACNB2 CACNB3 CACNB4 CACNG1 CACNG2 CACNG3 CACNG4 CACNG5 CACNG6 CACNG7 CACNG8 CATSPER1 CATSPER2 CFTR CHRNA1 CHRNA10 CHRNA2 CHRNA3 CHRNA4 CHRNA5 CHRNA6 CHRNA7 CHRNA9 CHRNB1 CHRNB2 CHRNB3 CHRNB4 CHRND CHRNE CHRNG CLCA1 CLCA2 CLCC1 CLCN1 CLCN2 CLCN3 CLCN4 CLCN5 CLCN6 CLCN7 CLCNKA CLCNKB CLIC1 CLIC2 CLIC3 CLIC4 CLIC5 CLIC6 CNGA2 CNGA3 CNGA4 CNGB1 CNGB3 CUL5 CYBB FXYD1 FXYD3 GABRA1 GABRA2 GABRA3 GABRA4 GABRA5 GABRA6 GABRB1 GABRB2 GABRB3 GABRD GABRE GABRG1 GABRG2 GABRG3 GABRP GABRQ GABRR1 GABRR2 GAR1 GLRA1 GLRA2 GLRA3 GLRB GRIA1 GRIA2 GRIA3 GRIA4 GRID1 GRID2 GRIK1 GRIK2 GRIK3 GRIK4 GRIK5 GRIN1 GRIN2A GRIN2B GRIN2C GRIN2D GRIN3A GRIN3B GRINA HCN1 HCN2 HCN3 HTR3A HTR3B HTR3C HVCN1 ITPR1 ITPR2 ITPR3 KCNA1 KCNA10 KCNA2 KCNA3 KCNA4 KCNA5 KCNA6 KCNA7 KCNAB1 KCNAB2 KCNAB3 KCNB1 KCNB2 KCNC1 KCNC2 KCNC3 KCNC4 KCND1 KCND2 KCND3 KCNE1 KCNE2 KCNE3 KCNE4 KCNF1 KCNG1 KCNG2 KCNG3 KCNG4 KCNH1 KCNH2 KCNH3 KCNH4 KCNH5 KCNH6 KCNH7 KCNH8 KCNJ1 KCNJ10 KCNJ11 KCNJ12 KCNJ13 KCNJ14 KCNJ15 KCNJ16 KCNJ2 KCNJ3 KCNJ4 KCNJ5 KCNJ6 KCNJ8 KCNJ9 KCNK1 KCNK10 KCNK12 KCNK13 KCNK15 KCNK16 KCNK17 KCNK2 KCNK3 KCNK4 KCNK5 KCNK6 KCNK7 KCNK9 KCNMA1 KCNMB1 KCNMB2 KCNN1 KCNN2 KCNN3 KCNN4 KCNQ1 KCNQ2 KCNQ3 KCNQ4 KCNQ5 KCNRG KCNS1 KCNS2 KCNS3 KCNT1 KCNV2 KCTD1 KCTD10 KCTD11 KCTD13 KCTD14 KCTD15 KCTD17 KCTD19 KCTD2 KCTD3 KCTD4 KCTD5 KCTD6 KCTD7 KCTD8 KCTD9 MCOLN1 MCOLN2 MCOLN3 MS4A2 NALCN NOX1 NUDT9 P2RX1 P2RX2 P2RX3 P2RX4 P2RX7 PKD1 PKD2 PKD2L1 PKD2L2 PKDREJ PLLP RYR1 RYR2 RYR3 SCN10A SCN11A SCN1A SCN1B SCN2A SCN2B SCN3A SCN3B SCN4A SCN4B SCN5A SCN7A SCN8A SCN9A SCNN1A SCNN1B SCNN1D SCNN1G SHKBP1 SLC25A12 SLC9A1 SLC9A2 TMEM37 TNFAIP1 TOMM40 TPCN1 TPCN2 TPTE TRPA1 TRPC1 TRPC4 TRPC5 TRPC6 TRPC7 TRPM1 TRPM2 TRPM3 TRPM4 TRPM5 TRPM6 TRPM7 TRPV1 TRPV2 TRPV3 TRPV4 TRPV5 TRPV6 TTYH3 VDAC1 VDAC2 VDAC3

Column: 1471-2164-13-225-S2.xlsx-gene_symbols-Unnamed_3
Genes (362): ABCC4 ABCC9 ANXA7 AOC2 ASIC1 ASIC2 ASIC3 ASIC4 ASIC5 ATP12A ATP1A1 ATP1A3 ATP1B1 ATP1B2 ATP1B3 ATP2A1 ATP2C1 ATP6V0C ATP6V0D1 ATP6V1A ATP6V1B2 ATP6V1C1 BSND BTBD10 CACNA1A CACNA1B CACNA1C CACNA1D CACNA1E CACNA1F CACNA1G CACNA1H CACNA1I CACNA1S CACNA2D1 CACNA2D3 CACNB1 CACNB2 CACNB3 CACNB4 CACNG1 CACNG2 CACNG3 CACNG4 CACNG5 CACNG6 CACNG7 CACNG8 CATSPER1 CATSPER2 CFTR CHRNA1 CHRNA10 CHRNA2 CHRNA3 CHRNA4 CHRNA5 CHRNA6 CHRNA7 CHRNA9 CHRNB1 CHRNB2 CHRNB3 CHRNB4 CHRND CHRNE CHRNG CLCA1 CLCA2 CLCC1 CLCN1 CLCN2 CLCN3 CLCN4 CLCN5 CLCN6 CLCN7 CLCNKA CLCNKB CLIC1 CLIC2 CLIC3 CLIC4 CLIC5 CLIC6 CNGA2 CNGA3 CNGA4 CNGB1 CNGB3 CUL3 CUL5 CYBB FXYD1 FXYD2 FXYD3 GABBR1 GABRA1 GABRA2 GABRA3 GABRA4 GABRA5 GABRA6 GABRB1 GABRB2 GABRB3 GABRD GABRE GABRG1 GABRG2 GABRG3 GABRP GABRQ GABRR1 GABRR2 GAR1 GJA1 GJA3 GJA4 GJA8 GJB1 GJB2 GJB3 GJC1 GLRA1 GLRA2 GLRA3 GLRB GRIA1 GRIA2 GRIA3 GRIA4 GRID1 GRID2 GRIK1 GRIK2 GRIK3 GRIK4 GRIK5 GRIN1 GRIN2A GRIN2B GRIN2C GRIN2D GRIN3A GRIN3B GRINA GRIP2 HCN1 HCN2 HCN3 HTR3A HTR3B HTR3C HVCN1 INVS ITPR1 ITPR2 ITPR3 KCNA1 KCNA10 KCNA2 KCNA3 KCNA4 KCNA5 KCNA6 KCNA7 KCNAB1 KCNAB2 KCNAB3 KCNB1 KCNB2 KCNC1 KCNC2 KCNC3 KCNC4 KCND1 KCND2 KCND3 KCNE1 KCNE2 KCNE3 KCNE4 KCNF1 KCNG1 KCNG2 KCNG3 KCNG4 KCNH1 KCNH2 KCNH3 KCNH4 KCNH5 KCNH6 KCNH7 KCNH8 KCNJ1 KCNJ10 KCNJ11 KCNJ12 KCNJ13 KCNJ14 KCNJ15 KCNJ16 KCNJ2 KCNJ3 KCNJ4 KCNJ5 KCNJ6 KCNJ8 KCNJ9 KCNK1 KCNK10 KCNK12 KCNK13 KCNK15 KCNK16 KCNK17 KCNK2 KCNK3 KCNK4 KCNK5 KCNK6 KCNK7 KCNK9 KCNMA1 KCNMB1 KCNMB2 KCNN1 KCNN2 KCNN3 KCNN4 KCNQ1 KCNQ2 KCNQ3 KCNQ4 KCNQ5 KCNRG KCNS1 KCNS2 KCNS3 KCNT1 KCNV2 KCTD1 KCTD10 KCTD11 KCTD12 KCTD13 KCTD14 KCTD15 KCTD17 KCTD19 KCTD2 KCTD3 KCTD4 KCTD5 KCTD6 KCTD7 KCTD8 KCTD9 MCOLN1 MCOLN2 MCOLN3 MS4A2 NALCN NOX1 NR3C1 NUDT9 P2RX1 P2RX2 P2RX3 P2RX4 P2RX7 PKD1 PKD2 PKD2L1 PKD2L2 PKDREJ PLLP PTEN RYR1 RYR2 RYR3 SCN10A SCN11A SCN1A SCN1B SCN2A SCN2B SCN3A SCN3B SCN4A SCN4B SCN5A SCN7A SCN8A SCN9A SCNN1A SCNN1B SCNN1D SCNN1G SHKBP1 SLC12A3 SLC12A6 SLC13A2 SLC13A3 SLC15A2 SLC16A6 SLC16A9 SLC22A15 SLC22A5 SLC24A2 SLC25A12 SLC25A13 SLC26A4 SLC27A2 SLC2A2 SLC30A1 SLC30A6 SLC30A9 SLC35B1 SLC37A2 SLC39A5 SLC39A9 SLC5A11 SLC5A8 SLC7A3 SLC7A5 SLC7A8 SLC8A1 SLC9A1 SLC9A2 TMEM37 TNFAIP1 TOMM40 TPCN1 TPCN2 TPTE TRPA1 TRPC1 TRPC4 TRPC5 TRPC6 TRPC7 TRPM1 TRPM2 TRPM3 TRPM4 TRPM5 TRPM6 TRPM7 TRPV1 TRPV2 TRPV3 TRPV4 TRPV5 TRPV6 TTYH2 TTYH3 VDAC1 VDAC2 VDAC3

Column: 1471-2164-13-225-S4.xlsx-DF_Xl-PSID-Additional_file_4_TBLASTN_results_of_DF_Xl-PSID_affirmative_pairwise_alignments
Caption: DF genes were linked by affirmative pairwise alignments to Xl-PSIDs (DF/Xl-PSIDs, see Additional file **4**)  Additional file 4TBLASTN results of DF/Xl-PSID affirmative pairwise alignments  Click here for file
Genes (139): ACTA1 ACTB AK2 ALDH7A1 ANKH ATP2B2 ATP6V1B1 ATRX BRAF CACNA1D CCDC50 CD151 CDH23 CHD7 CHM CHSY1 CKMT1A CLCNKA CLDN14 COCH COL11A2 COL1A1 COL2A1 COL4A3 COL4A5 CRYM DIAPH2 DNAH11 DNMT1 DPH3 DYNC2H1 EDNRB ENPP1 ESPN ESRRB EYA1 F2 FGF3 FGFR3 FOXC1 FOXI1 GALE GATA3 GBA1 GDF5 GFI1 GIPC3 GJA1 GJA3 GJB2 GJB3 GPSM2 GRHL2 HDAC3 HGF HOXA1 HSD17B4 IGF1 ITM2B JAG1 KCNE1 KCNJ10 KCNQ1 KCNQ4 KIT LHX3 LRP2 LRTOMT MARVELD2 MCOLN2 MITF MPZ MYH14 MYH9 MYO1A NDUFB9 NOG OMP OPA1 OTOG OTOP1 PAFAH1B1 PAX3 PEX7 PHEX PHYH PLOD3 PMP22 POLG POLR3A POU3F4 POU4F3 PRPS1 PRRX1 PTPRQ RAB8B RDX RECQL4 RHD RPGR RPS19 RUNX2 S1PR2 SALL4 SCARB2 SDHD SEL1L SERPINB6 SHOX SIX1 SLC12A7 SLC19A2 SLC26A4 SLC52A3 SMAD4 SMPX SNAI2 SOX10 SOX2 SPRY2 SPTBN4 TBX1 TECTA TFB1M THRA THRB TIMM10 TIMM10B TIMM13 TIMM8A TIMM8B TJP2 TMPRSS3 TRIOBP TUBA3C TYR USH2A VDR ZFAND5

Column: 1471-2164-13-225-S6.xlsx-IT_Xl-PSID-Additional_file_6_IT_Xl-PSIDs_identified_through_data_mining_and_keyword_query
Caption: represent IT and IC genes on the X. laevis GeneChip® (IT/Xl-PSIDs, see Additional file **6**)  Additional file 6IT/Xl-PSIDs identified through data mining and keyword query  Click here for file
Genes (127): ABCC9 ANXA7 AOC2 ASIC2 ATP12A ATP1A1 ATP1A3 ATP1B1 ATP1B2 ATP1B3 ATP2A1 ATP2C1 ATP6V0C ATP6V0D1 ATP6V1A ATP6V1B2 ATP6V1C1 CACNA1A CACNA1S CACNA2D3 CACNB3 CFTR CHRNA1 CHRNB1 CHRND CHRNE CHRNG CLCC1 CLCN3 CLCN5 CLCNKA CLIC1 CLIC4 CLIC5 CUL3 CYBB FXYD2 FXYD3 GABBR1 GJA1 GJA3 GJA4 GJA8 GJB1 GJB2 GJB3 GJC1 GRIA2 GRID1 GRIK2 GRIK5 GRIN1 GRINA GRIP2 HTR3A INVS ITPR1 KCNA1 KCNA2 KCNA3 KCNA4 KCNAB2 KCNAB3 KCNB1 KCNB2 KCNC1 KCND3 KCNE1 KCNE3 KCNJ16 KCNJ5 KCNK1 KCNK6 KCNMA1 KCNN2 KCNQ1 KCTD10 KCTD12 KCTD14 KCTD15 KCTD5 MCOLN1 MCOLN2 NOX1 NR3C1 NUDT9 P2RX4 P2RX7 PTEN RYR3 SCN2A SCN2B SCNN1A SCNN1B SCNN1G SLC12A3 SLC12A6 SLC13A2 SLC13A3 SLC15A2 SLC16A6 SLC16A9 SLC22A15 SLC22A5 SLC25A13 SLC26A4 SLC27A2 SLC2A2 SLC30A1 SLC30A6 SLC30A9 SLC35B1 SLC37A2 SLC39A5 SLC39A9 SLC5A11 SLC5A8 SLC7A3 SLC7A5 SLC7A8 SLC8A1 SLC9A1 TRPC1 TRPV5 TTYH2 VDAC1 VDAC2

Column: 1471-2164-13-225-S6.xlsx-IT_Xl-PSID-Unnamed_6
Caption: represent IT and IC genes on the X. laevis GeneChip® (IT/Xl-PSIDs, see Additional file **6**)  Additional file 6IT/Xl-PSIDs identified through data mining and keyword query  Click here for file
Genes (72): ABCC4 ABCC9 ANXA7 ASIC2 CACNA1C CACNA2D3 CACNB3 CFTR CHRNA1 CHRNA2 CHRNB1 CHRND CHRNE CHRNG CLCC1 CLCN3 CLCN5 CLCNKA CLIC1 CLIC4 CUL5 CYBB FXYD3 GRIA3 GRID1 GRIK2 GRIK5 GRIN1 GRINA HTR3A ITPR1 KCNA1 KCNA2 KCNA3 KCNA4 KCNAB1 KCNAB2 KCNB1 KCNB2 KCNC1 KCND1 KCNE1 KCNE3 KCNJ16 KCNJ5 KCNK1 KCNK6 KCNMA1 KCNQ1 KCTD14 KCTD5 MCOLN1 MCOLN2 NOX1 NUDT9 P2RX4 P2RX7 RYR3 SCN1A SCN2B SCNN1A SCNN1B SCNN1G SLC25A12 SLC9A1 TPTE TRPA1 TRPC1 TRPV5 TTYH3 VDAC1 VDAC2

Column: 1471-2164-13-225.nxml--Unnamed_3
Caption: intensities ranging from 2.12 to 14.94. Average intensities above four were detected from approximately **6**  Top 10 Xl-PSIDs in each inner ear gene categoryDF HGNCsPMP22RPS19GJB2ITM2BCD151ACTBCOL2A1COL1A1PLOD3POU3F4IT HGNCsATP1A1ATP1B2ATP1B3VDAC2FXYD3ATP6V0C
Genes (19): ATP1A1 ATP1B2 CLU FRZB FXYD3 GRID1 GRINA GSTM4 KCNAB2 KCNK1 PMP22 RPS3A RPS4X RPSA SCNN1B SLC25A12 TPT1 VDAC1 VDAC2

Column: 1471-2164-13-225.nxml--Unnamed_7
Genes (16): ACTB ATP1A1 ATP1B2 ATP1B3 ATP6V0C CD151 COL1A1 COL2A1 FXYD3 GJB2 ITM2B PLOD3 PMP22 POU3F4 RPS19 VDAC2

Column: 1471-2164-13-225-S3.xlsx-IET_Xl-PSID-Additional_file_3_TBLASTN_results_of_IET_Xl-PSID_affirmative_pairwise_alignments; 1471-2164-13-225-S3.xlsx-IET_Xl-PSID-Unnamed_12
Caption: IET list were linked by affirmative pairwise alignments to Xl-PSIDs (IET/Xl-PSIDs; see Additional file **3**)  Additional file 3TBLASTN results of IET/Xl-PSID affirmative pairwise alignments  Click here for file
Genes (449): ACAN ACTB ACTR10 ACTR3 ACVR1 ACVR2A ACVR2B AKT1 ALDH7A1 ANKH ANKRD13A ANXA1 ANXA2 ANXA3 ANXA4 ANXA6 APAF1 APP AQP2 AQP3 ARL6IP1 ASCL1 ASIC3 ATP1A1 ATP1A3 ATP1B1 ATP1B2 ATP1B3 ATP2A3 ATP2B2 ATP5F1B ATP5MC2 ATP5PD ATP6V0C ATP6V1F AVPR1A BAX BDNF BIRC2 BMI1 BMP2 BMP3 BMP4 BMP7 BMPR1A BMPR1B BMPR2 CA2 CACNA1C CACNA2D1 CALB1 CALM2 CAPRIN2 CASQ1 CCDC50 CCN2 CCNG1 CCNH CCNI CD9 CDH1 CDH12 CDH13 CDH2 CDKN1B CELSR3 CFL1 CHRNA2 CHRNA3 CLCN3 CLDN9 CLK1 CLU CNDP2 CNMD CNTF COCH COL1A1 COL1A2 COL2A1 COL4A1 COL4A3 COL4A5 COL5A1 COL6A1 COL9A3 CRABP2 CRMP1 CRYM CUL3 DAD1 DAG1 DCN DENND2B DIAPH1 DLK1 DLX2 DLX3 DLX5 DLX6 DMD DVL2 DYNLL1 ECI2 EDNRA EDNRB EEF1A1 EFNA1 EGF EGR1 EGR3 EIF4G2 EMX1 ENO2 EPHA7 EPYC ERBB3 ERBB4 ESPN ESRRB EYA4 FBXW7 FGF2 FGF5 FGF8 FGFR1 FGFR2 FGFR3 FGFR4 FIBP FN1 FOS FOXF1 FOXI1 FRZB FST FSTL1 FZD1 FZD2 FZD4 FZD5 FZD6 FZD7 FZD9 GAD1 GAP43 GATA3 GEM GIPC3 GJA1 GJA3 GJA4 GJA8 GJB2 GJB5 GLI1 GLI2 GLI3 GNAI3 GNAL GNAS GNB2 GNB5 GNG10 GNG4 GNG5 GPC6 GPM6B GPX4 GRHL2 GRIA4 GSC2 GSN GSTA4 GSTM4 GSTP1 H3-3A HBB HES1 HGF HLX HMGB1 HMGCS2 HMGN1 HNRNPA1 HOXA1 HSP90AB1 HSPA1A HSPB1 HSPG2 HTR2C HTR4 ID1 ID3 IGF1 IGF1R IGF2 IGFBP5 IGFBP7 IHH ING1 INSR IPO5 IQGAP2 ISL1 ITGAX ITM2A ITPR3 JAG1 JUN JUP KCNA1 KCNE1 KCNJ2 KCNK1 KCNMA1 KCNQ1 KCNQ4 KIT KTN1 LAMA2 LAMA4 LAMB1 LAMC1 LAPTM4A LFNG LHX2 LPAR6 LRRN1 LTBP1 MAP2K1 MAPK3 MAPK6 MARVELD2 MBP MEF2A MEGF8 MEOX2 MET MGP MGST1 MITF MKNK1 MMP11 MMP13 MMP8 MMP9 MPC2 MPZ MSX1 MSX2 MTDH MTPN MYH14 MYH9 MYO1B MYO1F MYO5A NACC2 NCAM2 NEFL NEFM NET1 NEUROD1 NEUROG1 NF2 NFE2L2 NFKB1 NFKBIA NGFR NME2 NOTCH1 NPM1 NPR1 NPTXR NPY NPY5R NR1H3 NR2F1 NR3C1 NRG1 NRP2 NTF3 NTRK1 OCM OR7D4 OTX1 OTX2 P2RX2 P2RY2 PABPC1 PAX2 PAX3 PAX4 PAX5 PAX6 PAX8 PDE6G PDGFA PDGFB PDGFRA PDIA4 PFN2 PLP1 PLS3 PMP22 POU3F2 POU3F3 POU3F4 POU4F1 POU4F3 PPP2CA PPP3CA PRP4K PRPH PRRX2 PSEN1 PSEN2 PSMC3 PTCH1 PTCH2 PTGDS PTGES3 PTN PTPRQ PTTG1IP PVALB PXN RAB11A RAB12 RAB3D RARA RARB RBBP7 RBP1 RDX RELN RET RFNG RGPD5 ROCK1 RPS3A RPS4X RPSA RXRA RXRB RXRG S100A1 S100A10 SALL1 SAMTOR SAT1 SCG5 SCNN1A SDC1 SDC2 SDC4 SDCBP SERPINB6 SFRP1 SFRP2 SFRP5 SHH SIX1 SIX3 SKP1 SLC22A5 SLC25A20 SLC25A24 SLC26A4 SLC5A3 SLC6A4 SLC9A1 SMAD1 SMAD2 SMAD3 SMAD4 SMAD6 SMO SNAI1 SNAP23 SNAP25 SNAP29 SOD1 SOX10 SOX11 SOX13 SOX15 SOX2 SOX3 SOX4 SOX9 SPARC SPTAN1 SPTBN1 ST7L STAT3 STK3 STMN1 STX4 STX6 SYN1 SYN3 SYP TBX1 TBX2 TBX5 TBX6 TECTA TGFB1 TGFB2 TGFBR1 THBS2 THRA THRB TIMM8A TIMP2 TIMP3 TJP2 TLN1 TLX1 TMPRSS3 TNC TPT1 TUBA1A TUBB TWF1 TWIST1 TXN TYRP1 UBE2D2 UBR3 VAMP1 VAMP2 VAMP8 VCL VDAC2 VIM WNT1 WNT11 WNT2B WNT4 WNT5A WNT5B WNT7B WNT8B YWHAB YWHAZ ZNF433
